Gene lists read by software from the paper's tables and supplementary files (Rummagene). Names were converted to human gene symbols, whatever the organism studied; row order is not kept.

Genes (7): DDX4, H2AX, REC8, STRA8, SYCP3, UHRF1, UHRF2
Column: 41467_2025_61954_MOESM7_ESM.xls-Feuil2-List_of_primary_antibodies_used_in_immunofluorescence_experiments

Paper: PMC12335541
